Gene lists read by software from the paper's tables and supplementary files (Rummagene). Names were converted to human gene symbols, whatever the organism studied; row order is not kept.

Genes (5): ARSA, ARSD, ELANE, INSR, STS
Column: 1755-8794-6-21-S3.xls-Sheet1-Event; 1755-8794-6-21-S2.xls-Sheet1-Event; 1755-8794-6-21-S1.xls-Sheet1-Event
Caption: of AKT in this process, we performed microarray analysis that detects alternative splicing of 89**3**  Additional file 3E2-induced splicing events observed in MCF-7AKT cells. This file is similar to Additional file 1 except that splicing events unique to MCF-7AKT cells are shown  Click here for file

Paper: PMC3687557
